Paper: PMC8109075
Gene lists read by software from the paper's tables and supplementary files (Rummagene). Names were converted to human gene symbols, whatever the organism studied; row order is not kept.

Column: aging-13-202806-s002.doc-0-GeneSymbol
Caption: seed matching sequences. 108 circRNAs (FD>2.0, P<0.05) were identified that could bind to miRNAs (**Supplementary Table 2**)
Genes (34): GADD45A, DMAC2, HSPG2, NFATC1, RPS19, AP4M1, BRCA2, ATF7IP, DNAJB6, EFTUD2, RERE, HROB, RAB40C, MLLT3, WWC3, CD99L2, ZBTB25, OSBPL9, RHOBTB3, TET3, PPP1R12A, CABLES1, ATP1B3, ENC1, MYO9B, SCRIB, UBA2, RBM23, ANKRD12, SMARCC1, LPXN, VIRMA, MAN1A2, CDK14
